Paper: PMC10349994 (part 5 of 7)
Source: Rummagene, which extracts columns of genes from supplementary tables. Genes are given as human symbols even where the study used another organism, and not in the table's order.

Column: media-10.xlsx-T21vsD21_Ctrl-geneSymbol
Caption: exon skipping events in T21 cells (vs. D21) under basal conditions (Fig 5A, B; **Figure 5 – source data 1**)
Genes (496): LCOR, ZNF468, CCHCR1, CAST, TRAF3IP3, PELI3, LEPROTL1, SDF2, ZBTB7B, NBPF14, NCSTN, GDPD5, FAM228B, PPHLN1, MIOS, SLC25A19, ZNF558, FAM90A1, PLGLB1, SLC68A1, C6orf52, RGS12, FBXL5, PLD3, SLC25A45, MRPL55, ERC1, HMSD, RARA, IFTAP, SLC16A11, NCALD, MEIG1, TPTE2, MCOLN2, PRSS16, SGCA, NEDD9, GTF2H1, TSNAXIP1, SERGEF, WASF1, CCDC134, NRSN2, CEP57L1, WBP1, TIMMDC1, STMN4, ST3GAL3, ARMC10, ZNF814, WDR25, GPR160, HSF1, TRIM26, DICER1, INVS, CELF1, ASXL1, PTK2B, SARS2, ABHD14A, PXK, EXO1, DRAM2, LRRFIP1, AHSA1, HSD3B7, MBNL1, UBE2I, WDR27, CD160, MKNK2, HPS5, PHACTR4, ZNF718, RHOT1, ZNF585A, IFI44L, CTIF, SLC37A3, TTC21A, AK4, LARGE1, ZNF429, EEF1D, IFI27L1, GINM1, AGAP4, ARV1, C9orf85, LZTR1, TMEM175, IRAK4, NEDD1, TTC23, NOC4L, SLFN13, PPP1R12B, SPAG4, MAP3K7CL, GIGYF2, EIF3M, ZACN, PKIG, ZNF266, ADAMTS13, PLK1, ZEB1, ZNF600, EPHB4, TATDN3, CCDC61, KRABD2, SFXN2, LIPT1, OPN3, ST6GAL1, DHCR24, FKBP1A, DENND6B, UBE2V1, RNASEH2B, TEX9, RTN3, CD44, GOLT1B, NEK3, TMEM218, DMAC2, TAPT1, INTS7, SS18, PUS7L, NOD1, DSE, FAM151B, SCARF2, TSTD2, COA8, LRRFIP2, NRG2, TOM1L2, SQOR, PGAP2, ZNF707, ANK1, DIS3L2, FGF11, SIRT3, ZBTB1, LYRM1, TPK1, L3MBTL1, N4BP2, RBPJ, HARS2, BTBD19, SPATA7, DTYMK, CDC42SE2, ZNG1A, ENO1, MAP2K2, DMKN, C1QTNF6, ITSN2, ATG13, DGKI, PCNX2, BUD23, CNR1, MLF2, BIRC6, ABCA9, UNC5CL, SLC27A5, ZNF773, SLC16A6, PFDN5, SNRPN, CAPRIN2, PPP2R5C, CNOT2, CDKL1, C9orf78, EML3, IKZF4, DRC8, ACSS2, SEMA4F, KCTD7, HACE1, CANX, TUBD1, RWDD3, RHEB, PLEKHG7, POMT1, NIPA1, SYNGAP1, NDE1, ITGB4, CCND3, FUT8, SYCE1L, TM2D1, SMARCA2, MACROH2A1, NPM2, ACAD8, C2orf92, ZNF559, KANK2, RNASET2, FKTN, ATXN2L, AURKA, NAB1, LCP1, TROAP, PILRB, GARNL3, CPS1, ANP32E, NFRKB, TFDP2, LMF2, ATP6V0E2, RAPGEF1, ZNF621, NPIPB5, TATDN1, ATP7A, TBC1D5, AUP1, PARPBP, GIPC2, CHMP4A, NAP1L4, ERICH1, PUS1, ABCB8, PRKAR1A, TRPV1, CLEC17A, SPDL1, SORBS1, BTRC, SUSD1, TMC6, TMOD4, UBE2D2, ERMP1, UBN2, MTERF4, ZGRF1, DPAGT1, KRABD4, NBPF10, GATD1, TYMP, MLLT10, MEF2C, LOXL3, PVR, CEACAM21, LEF1, SPATA20, PTPRO, NFYC, OXR1, WDR45, SEC23B, PACRGL, SPATA6L, CSNK1G1, CTSC, LGALS8, SIRT2, NDUFB1, PRR13, RWDD1, ERCC1, GRIPAP1, CD53, SH3BP5L, N4BP2L2, TCF7L2, DNAJC24, UROS, SP140, COA1, LRRC37A2, DENND10, KLRG1, IFT80, ECSIT, PTP4A2, LRRC8D, TSGA10, ARPC2, SLC12A8, CD33, ATP5MK, MVB12A, ZNF23, SLAMF1, SH3TC1, TBL1XR1, KRABD5, CEP57, HPS4, DBT, ADPGK, ZNF273, TMC8, LRRC37B, ZDHHC20, FAM78A, METTL23, ANKRD36, SPRYD3, RANGAP1, DAP3, PACSIN3, EIF4G1, UBL7, SGCE, HYKK, SLC22A1, BCAS3, CORO1A, HELZ2, ACOT11, SPATA18, ICAM3, ARPC4-TTLL3, CASP10, IMMP1L, SCAMP5, STK33, TAF1D, TNXB, ZNF254, DGKZ, DENND1A, TNFAIP2, CDKN3, FAM120B, CCDC120, C12orf42, FAM194C, CHRNB1, LGALS9, NIPSNAP3B, CPNE1, HNRNPDL, AIDA, PIGN, MCTP2, NPL, ACTMAP, ATP5MC2, PPIL3, FAM24B, MTO1, IQCK, NASP, ZSCAN31, OGG1, PABPC1L, CDC42, SAXO4, DZANK1, DAG1, ANKRD36B, TMEM14B, RDM1, BACH1, RRP12, CCNC, XRRA1, MACC1, UTP4, PSME3IP1, ZNF195, TESMIN, RAD9B, TPM4, INTS11, RIDA, NEK11, WASHC2A, THEM4, GPRASP3, CDK19, TMX2, ELK4, TMEM91, LRRC23, SMIM38, TRABD, NEK6, R3HCC1L, AFMID, DMD, LPAR5, TTC38, CKAP5, POLL, GAK, EFCAB13, MATR3, KCNAB3, MVD, RCC1, RPS3, ACP5, CEP250, ZNF880, METTL27, AGBL2, TRO, MBP, TOX2, SPAG6, IRF5, TPGS2, DUSP18, IFI27, TRPC1, NAP1L1, POLR1D, FANCA, EWSR1, ELMOD3, EIF2B4, LINS1, ICAM5, IL9R, KCTD21, CD81, TASOR2, CD226, PCNP, TRPM2, DTX2, FER, ZNF615, MROH8, ACADM, ARVCF, TBC1D31, ARB2A, HMOX2, SRR, CAB39L, MLH1, TLR4, DPH7, CYBC1, NNAT, MCU, ACTR2, ACAP2, SPATS2, CPT1B, DOCK8, IRF3, GGA1, MAP2K3, ZNF875, SP2, CDPF1, RHBDF1, AHI1, DHRS4L2, SPATS2L, CA13, SKA3, NUDT7, ZNF75D, CFAP46, PYROXD2, ITGA10, ZFP62, TAOK3, NENF, KLHL13, BIN1, DPY19L2, VNN2, MAX, ZNF506, METAP1

Column: media-10.xlsx-T21vsD21_IFN-GeneID
Caption: exon skipping events in T21 cells (vs. D21) under basal conditions (Fig 5A, B; **Figure 5 – source data 1**)
Genes (445): ARHGEF7, CCDC191, RASA4B, NFE2L2, DUSP16, FAM24B, ASH1L, HMSD, PATL2, ZNF292, ATP5MK, SLC2A8, MTHFSD, TMEM175, AGAP4, FCMR, KIF2C, NSRP1, NECAP2, OCSTAMP, SRCAP, ATP2C1, FER, CD22, NAB1, NDUFB2, ROBO3, TRAPPC2L, CCR6, ICAM3, LSS, LRRC59, STK17B, ST7L, RPS6KL1, GBA1, TAF15, PPRC1, LRRC41, IL18BP, ZNF226, TTC13, HLA-DPA1, RANBP3, TPM4, CDK5RAP1, ARMC10, STAT6, FKBP7, TOP3A, AFMID, TXNRD1, TCTN1, SNX8, SCML2, FAHD2A, PHF1, GNB1, PACRGL, TRAPPC12, MCM8, LGALS8, HDLBP, NRG2, DBT, NAT1, TSC22D2, ARSD, SLC25A3, ZNF484, SEC13, NBPF14, NFKBIZ, KCTD7, TRAPPC13, LAMA3, DCTN1, ADCY7, CCDC15, NTAQ1, PC, AFF3, WASHC2A, DOCK8, LRRC23, MTERF4, GOSR2, ST7, ZNF10, PYGM, SLC38A1, ZNF880, DGKZ, IFI27L1, ITSN1, CHTF8, TRIM66, MRPS28, RPS19, BTN3A2, FANCA, SMURF2, ABHD17B, UROS, KCNAB2, ZMYM5, CCDC17, PIK3IP1, KREMEN2, QARS1, B3GALNT2, NT5C3A, SLC68A1, ANAPC16, PISD, WDR27, SCAMP5, ZCCHC7, PPP1R12C, ERMARD, LTAP1, EBPL, RPL41, YPEL5, EMSY, EEF1D, RAP1B, ST6GAL1, DNMT1, TPGS2, PLAGL1, ZNF814, PABIR3, ZNF517, GATAD2A, NBPF1, GON4L, NUDT13, CCT3, RCC1L, RPE, RBM6, COPS8, RETREG2, SEC61A2, ACADM, ZNF391, ROGDI, DTYMK, ZNF468, ABCD4, EIF2S3, MRPL48, NBPF8, PCED1B, ELMO3, ZNF518A, SDR42E1, ADD1, UBE2D3, PCSK4, ZFAT, CPT1B, TSLIG1, JADE1, DERL2, FLYWCH1, USP14, UBXN11, TCP1, TTC23, MAP3K7CL, MECP2, ZNF383, ZNF655, PEX2, SLC25A12, ZNF84, HFE, CD81, PGAP2, NDE1, DNHD1, DMKN, CCDC150, SP140, CFAP119, C9orf78, CD70, CAST, TMEM14B, DNAJC24, GCNT1, DERA, AREL1, PALS2, CPNE1, YAF2, GOLT1B, NOD1, GPR160, ZNF761, DUSP18, SLC24A1, P2RX5, CS, ADPRH, GRIPAP1, POLR3H, ZNG1F, TVP23C-CDRT4, MAX, MAP3K10, FMO5, TVP23C, DMAC2, NBPF9, SRSF4, GBF1, NBPF15, TTF2, GPAT2, LETMD1, TRMT2B, TTC21A, FIGNL1, CAPN12, ZNF778, BNIP2, MIOS, STK10, TEX264, ATG7, TINF2, CCHCR1, ATF7IP2, NDUFA3, GALK2, CDPF1, ZNG1E, STARD3NL, SEPTIN2, SIGLEC12, LPAR5, GALNT11, ZNF7, SV2B, TYMP, CLMB, TAB2, SCAF1, TRABD, TPRA1, GAPVD1, PCYT1A, MAPK6, CD44, WASF1, HSH2D, UBIAD1, ANK2, NLGN3, ZBTB25, GMFG, WWP2, CDC42, ELOVL7, DRC8, ABHD2, ABCA5, WDR45, LRRC27, ANKRD65, PRUNE1, BTD, DDIAS, PSME3IP1, MBNL1, MEIG1, TEX9, TMEM106A, KRIT1, SP2, ARAP2, IL12RB1, OXR1, KIF24, DHRSX, UPF3A, MPPE1, CTSC, ZNF254, PLEKHO1, CDKL1, FOXN2, AP1G1, COL4A3, C1QTNF6, EIF4G1, ABI2, U2AF1L4, NOC2L, NRN1, RNH1, CFAP44, PIP5K1B, IRF3, MFAP3, IMMP1L, ZNF266, MROH8, GINS1, FGF11, BCS1L, CLDND1, FAM156A, ARHGEF9, RHBDD1, TRPM2, MRPL55, NUP62, DSE, CARMIL3, CEP250, ZNF615, ATP5MJ, FANCI, ZNF79, WASHC5, MLH1, RNF121, KANK1, ALDH8A1, GATD3, SMIM38, PRSS27, GRN, RANGAP1, NCALD, IP6K2, PKIG, MCEE, PKIA, ZSCAN32, POLL, EIF2D, EFCAB13, PHACTR4, HAGH, RNF38, CEACAM21, SLC35D4, FGGY, PDPK1, GARIN1A, SETD2, TARDBP, PRDM8, MAGI1, ZNF793, LARP4, CLNK, NPIPB5, ARMC6, NUP214, RPS16, DGKQ, DEDD2, RARA, ZGRF1, MARCHF2, GOLGA3, DDX42, ZNF195, ATP2A1, LDLR, FAM193B, NCOA2, ZC3H11A, POGLUT1, PLEKHA4, SAXO4, ARF1, SPG7, DMTF1, ZNF438, KIF27, KXD1, RNFT1, RNF167, DCUN1D4, FAM13A, PPP1R13L, SFI1, RAP1A, TBC1D5, P2RX4, DPH7, CCDC171, AHI1, VPS36, TRIQK, PHC1, PARD3, AAMDC, ZNG1B, TRIM27, DNAJB4, KLHL8, ZNF773, ENTPD5, CNOT2, BTNL9, IGF2BP3, COA1, UBAP2, TACC1, DRAM2, CALCRL, SPIDR, ATP11A, L3MBTL1, NR4A2, RTN3, MCOLN2, PARP12, USP54, DYNLL1, ZNF563, ENOSF1, NEK3, MPV17, ZNF527, ENTPD6, TDP1, ALG8, ZNF257, SYNRG, ZNF410, FKRP, ERICH1, IFT88, IFI44L, NMNAT3, TNFAIP2

Column: media-10.xlsx-T21vsD21_IFN-geneSymbol
Caption: exon skipping events in T21 cells (vs. D21) under basal conditions (Fig 5A, B; **Figure 5 – source data 1**)
Genes (442): HSH2D, CALCRL, NDUFB2, TMEM106A, ZNF391, BCS1L, FANCI, PPRC1, LSS, AREL1, ZNF517, LPAR5, ARHGEF7, CCR6, FAHD2A, TVP23C, TTF2, CCHCR1, MROH8, PHC1, CCT3, ACADM, ZSCAN32, ST7L, KXD1, SDR42E1, ENTPD5, EIF4G1, ZNF518A, ARSD, NBPF1, ANAPC16, BNIP2, LRRC27, FAM24B, ELOVL7, ANK2, GOLT1B, CFAP44, RANGAP1, SV2B, SLC25A3, WASHC2A, COPS8, NMNAT3, POLR3H, GON4L, GAPVD1, TDP1, RPS6KL1, TXNRD1, UBAP2, RNFT1, EEF1D, RPE, EFCAB13, NOC2L, SCML2, GINS1, SCAF1, LRRC23, IMMP1L, MAGI1, FGF11, DBT, SAXO4, TTC23, NBPF15, FLYWCH1, ZNF793, RPL41, TPM4, NDE1, CDC42, PABIR3, NUP62, ZFAT, STAT6, NPIPB5, IP6K2, RNF167, KREMEN2, PCYT1A, CDK5RAP1, COL4A3, NBPF14, CD44, CCDC150, P2RX5, SLC25A12, SRSF4, KCNAB2, DNMT1, UBE2D3, NOD1, STK17B, GRN, MIOS, MEIG1, PLEKHA4, MFAP3, ZNF383, MAP3K7CL, GPAT2, DOCK8, MLH1, KIF2C, NUP214, ATP5MK, LDLR, TTC21A, HDLBP, SLC24A1, HFE, SP2, ZC3H11A, C9orf78, ELMO3, IL12RB1, CDKL1, SLC38A1, SLC35D4, TRIQK, KANK1, DEDD2, GOLGA3, ROBO3, RPS16, ABI2, TARDBP, ERMARD, BTN3A2, ZNG1E, MTERF4, OXR1, MAPK6, TMEM14B, ABCA5, CAPN12, ZCCHC7, AAMDC, PCSK4, FGGY, OCSTAMP, GNB1, IFT88, NTAQ1, NBPF9, TCP1, PRSS27, SMURF2, AHI1, TACC1, TNFAIP2, FIGNL1, CEACAM21, WASHC5, GBA1, LETMD1, ZNF563, JADE1, RARA, EMSY, STARD3NL, ZNF880, MRPL55, ARMC6, DMTF1, FKRP, SLC68A1, RAP1A, DCUN1D4, PYGM, SFI1, FOXN2, DDIAS, PLAGL1, ZNF257, PC, PKIG, ICAM3, DCTN1, DRC8, PLEKHO1, RTN3, NRN1, SPIDR, DGKQ, DUSP18, ATG7, ARF1, TMEM175, TINF2, SP140, RBM6, LGALS8, ADPRH, MATR3, ST6GAL1, ZGRF1, STK10, ARMC10, TVP23C-CDRT4, SEC61A2, ABCD4, BTNL9, IL18BP, SYNRG, RETREG2, NFKBIZ, ERICH1, SPG7, PPP1R13L, ATP11A, NCOA2, MAP3K10, ZNF292, PSME3IP1, SNX8, ABHD2, P2RX4, DRAM2, TRAPPC2L, EIF2D, HLA-DPA1, ZNF655, ITSN1, CFAP119, CPT1B, PGAP2, MPV17, FER, MRPS28, GARIN1A, GPR160, ARHGEF9, MCOLN2, LAMA3, DSE, RCC1L, DNAJB4, ST7, MPPE1, CCDC15, TPRA1, FANCA, SETD2, TAB2, ZNF10, TYMP, GCNT1, AFF3, SIGLEC12, KRIT1, TOP3A, UROS, RNH1, DNHD1, RHBDD1, NSRP1, ATP2A1, CD22, PCED1B, CD81, TRAPPC13, FMO5, U2AF1L4, SEC13, YPEL5, AFMID, SLC2A8, DMKN, DTYMK, PIP5K1B, CTSC, NR4A2, AGAP4, MCEE, ZNF254, KCTD7, DUSP16, TRPM2, ZBTB25, ZNF7, CD70, MBNL1, DHRSX, IRF3, ENTPD6, WDR45, PISD, RPS19, NEK3, FAM156A, PATL2, MAX, ALG8, NAT1, IFI27L1, UPF3A, EIF2S3, ABHD17B, PRUNE1, ZNF484, ZNF84, AP1G1, ZNF195, TEX9, ENOSF1, GMFG, ZNF266, RAP1B, BTD, PPP1R12C, KLHL8, FKBP7, PIK3IP1, NLGN3, ROGDI, CNOT2, DDX42, KIF27, PHF1, ADD1, RNF121, PACRGL, DPH7, ZNF410, NDUFA3, NECAP2, TPGS2, GRIPAP1, B3GALNT2, NBPF8, CEP250, ASH1L, ZNF778, ATF7IP2, PDPK1, UBXN11, TSC22D2, ZNF438, NRG2, ARAP2, RNF38, NCALD, UBIAD1, PEX2, MRPL48, POGLUT1, DYNLL1, ANKRD65, CAST, ZNF226, WASF1, CCDC171, SCAMP5, PRDM8, FAM193B, IGF2BP3, RASA4B, SMIM38, ADCY7, USP14, ZNF79, VPS36, COA1, YAF2, CARMIL3, PARP12, FCMR, TRIM66, ZNF615, HMSD, ZNG1F, TRABD, NUDT13, DGKZ, IFI44L, CLDND1, TTC13, HAGH, CCDC17, CHTF8, NFE2L2, TRIM27, GBF1, TEX264, CLMB, LRRC41, GALNT11, NT5C3A, TBC1D5, ATP5MJ, GATD3, GALK2, RANBP3, CS, CDPF1, ATP2C1, ZNG1B, ZNF814, L3MBTL1, DERL2, LRRC59, CPNE1, DMAC2, TRMT2B, TCTN1, EBPL, LTAP1, DNAJC24, CCDC191, LARP4, USP54, ZNF773, MCM8, FAM13A, ALDH8A1, TAF15, GOSR2, DERA, PHACTR4, WWP2, ZMYM5, MECP2, KIF24, MTHFSD, C1QTNF6, WDR27, ZNF761, POLL, NAB1, GATAD2A, ZNF527, PKIA, SRCAP, TSLIG1, PARD3, TRAPPC12, ZNF468, CLNK

Column: media-10.xlsx-T21vsD21_CA-GeneID
Caption: exon skipping events in T21 cells (vs. D21) under basal conditions (Fig 5A, B; **Figure 5 – source data 1**)
Genes (461): LRRC41, ICAM2, ZNF708, ZNF410, IKZF3, TTI1, ATP4A, CCDC24, RREB1, ADCY3, HPS5, RANGAP1, CFAP119, STK33, RTRAF, C1QTNF6, DUSP18, ILF2, RNASEH2B, TBCE, SPG11, LMO2, WASHC2A, TRABD, FCER1G, NBPF8, LOC728743, SP140, LTBP3, LCA5L, PDE7A, ATP5MJ, FANCI, ANXA2, CLMB, GRN, AXIN2, DMAC2, ZNF721, FANCA, SEC13, CLHC1, RSPH1, INTS3, CAPN11, ENTPD5, GLB1, CDPF1, CFAP54, FAM227B, RNF185, PPHLN1, SPATA20, NTAQ1, FGF11, TMEM161A, CACNB4, LY6E, CEBPZOS, LRRFIP1, BPHL, MTX2, CIRBP, MEIG1, CANX, SPAG4, SPTBN4, IL15RA, CAMKK2, LRRC40, METTL8, ASXL1, EML2, SLC68A1, MTIF2, RNF216, ARID3B, HPCAL4, ERP44, ARHGEF9, CPT1B, EFCAB13, TNFSF13, WDSUB1, TMEM106C, IL12RB1, POLM, ZNF707, QTMAN, EMP3, ZNG1C, IRF5, PTPRO, PXN, KLRG1, LTBP1, CLEC4G, XRRA1, PHACTR4, AHI1, WDR74, PFKP, ZBP1, ARL1, DDX55, AUP1, LARP4, HDGFL3, ZNF615, PIGG, EPHB6, TPGS2, MLKL, AGPAT5, DPCD, NEMF, TSPAN14, GALK2, SEPTIN7, ZNF239, PHF20, MFSD8, LRP4, MAGI3, MVB12A, WASF1, PKIG, TMEM234, MLH1, GGA1, C16orf46, CRIP3, ADARB1, HMSD, UBE2Q2, CNOT8, ATP5MK, SIN3A, OXR1, NPM2, MYO5A, ELK4, NDUFB1, TBC1D5, C9orf78, DUSP16, RPL41, RWDD3, TMEM41A, PPIA, TBXAS1, UBE2D4, DHRS4L2, AFMID, STAT2, ATG13, ZDHHC24, MTRF1, BAIAP2, HIVEP3, BORA, METTL15, MAP2K3, TRIQK, SETD2, KANTR, CCDC18, NPIPA9, ZNF79, MTHFD1, ZNF468, PACRGL, SS18, PABIR3, RWDD4, IFI27L1, RHBDD1, HDAC2, RMDN1, GLS2, EXOC2, TNFRSF4, DNAJB14, PDXK, NRN1, SSH3, CCDC150, ANKRD36, LCMT1, ZEB1, TSNAXIP1, COA1, BFAR, CFAP251, ZFAND6, MCOLN2, FSD2, NDUFS2, RPP38, ZNF766, HNF4G, SMARCA2, ANKDD1A, RPL22, PARVB, ANKAR, DOCK8, SMIM38, CAPN12, POLD1, TMCC1, UBAP2, LPAR5, DPEP2, TRPT1, MTERF4, FHL2, CERS2, NCOA7, SUOX, TRPM2, FNBP1, ABCB8, AIDA, ERMAP, CLEC17A, FIRRM, TTC31, CDC42, ARIH2, SLC12A9, PDE6B, CTC1, IKZF4, COA8, NOSIP, STAT6, CEACAM21, SMC4, UROS, PCSK4, GALNT7, OSTC, CEP57L1, NRG2, TNXB, ZBTB25, ATP7A, TPRA1, DTX2, ATP11A, FAM194C, DICER1, ABCC5, SEPTIN2, RAPGEFL1, NSD2, INTS7, NME8, KCTD20, EZH2, CCNL2, ZBTB49, LRRC8D, PABPC1L, TFDP2, TRAPPC12, MAN2C1, ICAM3, CD320, PISD, AGAP4, DNAJC19, IQSEC1, DPM1, FER, WAS, MAK, ATG7, DESI1, NOD1, SLFN12, PRELID1, NCALD, SPECC1, KLHDC1, ASMT, GRIPAP1, TTLL4, ZNF568, TEX9, ERICH1, BSG, NEK3, TMEM230, PTPN2, EIF3H, C1S, RPS16, TRAPPC2L, COX7C, ZNF133, LRRC37A, SCAMP5, XPO1, ELP2, IFI44L, COPZ2, THEM4, OCSTAMP, ERMARD, POLR2A, C6orf52, MBNL1, ST6GAL1, YIF1A, TSLIG1, ZNF266, TSG101, CCHCR1, GUSB, PKIB, CDR2, UBA7, N4BP2L1, RABGAP1L, ARHGEF1, CSPP1, PLD3, DHRSX, IMPACT, ANKRD36B, PSME3IP1, ATM, HUWE1, ELMO1, ZNF346, SETD9, STOML1, ACADM, SPATA18, LGALS8, AFF3, LDHA, ELMOD3, IKBKG, SEC61A2, SLC41A2, CPNE1, METTL3, PLEKHG7, LMLN, PHF11, DNHD1, CCT8, SLC23A1, ST7L, ELOVL7, CD53, PTK2, QARS1, FRMPD2, GOSR2, CD70, LGMN, IL15, AGBL2, NUP62CL, FUS, ZNF561, PFN4, ZSCAN20, TLR10, RIDA, PPP6R3, C3orf18, CEP250, MRPL43, TTC38, MUC4, DNAJC7, HNRNPU, ACP5, DGKA, FAM120AOS, PARP15, PPARA, DDX42, ZNF880, DBT, MYL12A, CLNK, HIVEP1, ABCA9, NAB1, HELZ2, ARFGAP2, ASCC2, SLC12A8, DSE, AMOTL1, DCTN1, PLAGL1, TMEM220, GSDMB, BCS1L, DERL1, GOLT1B, EIF4G1, UBIAD1, CAST, NRF1, MAP3K7CL, TMEM214, TSC22D4, PUS7L, UBE2D2, POLL, DRAM2, DHX30, ADCY7, ZNF254, FAM24B, SKA3, ELOC, ADD3, DYRK1A, RARA, SLC37A4, MAX, PRDM2, STARD3NL, LIN7B, GPHRA, HSD17B6, TMEM217, ARL6, NBPF19, RAB8B, FLNB, SIGLEC6, TMEM116, CDK10, TKFC, TRNT1, DGKZ, GBA1, SLC35E1, DENND10, NID1, ARHGAP12, GATD3, ZBTB1, STEAP3, CD44, E2F6, COL4A3, IRAK4, TTC23, PIK3IP1, DGKQ

Column: media-10.xlsx-T21vsD21_CA-geneSymbol
Caption: exon skipping events in T21 cells (vs. D21) under basal conditions (Fig 5A, B; **Figure 5 – source data 1**)
Genes (459): PARP15, TMEM230, GGA1, DGKQ, SMC4, IRF5, BAIAP2, CD70, ZNF79, SPECC1, PISD, FUS, SLC12A8, CEP57L1, FER, STARD3NL, SSH3, FAM194C, KLHDC1, HIVEP3, HPCAL4, COX7C, ABCB8, ABCA9, SPAG4, XPO1, MAX, FLNB, LRRC37A, TNFSF13, UBA7, COA8, OSTC, LIN7B, ZBTB1, TLR10, ADCY7, RAB8B, TMEM106C, LCA5L, DCTN1, FSD2, DSE, OXR1, COA1, ASMT, WDR74, DUSP16, EXOC2, SETD2, ZNF239, NCALD, KLRG1, ELP2, PFKP, EFCAB13, SCAMP5, E2F6, TTLL4, STK33, ZBTB49, TMEM41A, ZNF254, BORA, UBAP2, NAB1, SMIM38, ATM, DICER1, CIRBP, ZNF346, PLD3, PLAGL1, CCDC150, PSME3IP1, PRELID1, TTC38, GALNT7, PDE7A, EMP3, ZNF561, TRABD, LTBP3, WASF1, LRRC41, IFI27L1, RPL22, NSD2, HNF4G, LARP4, ERP44, MAGI3, TSG101, TSNAXIP1, METTL8, DPEP2, RPS16, RNASEH2B, IL15RA, ACADM, NPM2, MYO5A, LMO2, FAM24B, HNRNPU, GLS2, ARL6, CPNE1, FIRRM, RPP38, OCSTAMP, LGMN, CCT8, ZNF707, ICAM2, IL15, CDC42, RPL41, C16orf46, CCDC18, FHL2, TMEM116, ANKDD1A, IMPACT, CPT1B, CLNK, DNAJC19, AHI1, STEAP3, C6orf52, ATP5MJ, ARFGAP2, PRDM2, SETD9, LDHA, IFI44L, SLC37A4, MLH1, ARIH2, HUWE1, CEACAM21, PUS7L, ELMOD3, HELZ2, TMEM220, SPATA18, TTC31, CLEC17A, XRRA1, WASHC2A, CLHC1, TMEM234, MATR3, CSPP1, AGPAT5, AXIN2, TRPT1, DYRK1A, CAMKK2, NRF1, PCSK4, MTHFD1, PHF11, NRG2, ACP5, ANXA2, SIN3A, DENND10, RGS5, TRNT1, PTPN2, MVB12A, ARHGAP12, TMEM161A, TKFC, RANGAP1, SEC13, SKA3, ATP11A, CCHCR1, SPATA20, PABIR3, PPHLN1, SLC12A9, CCDC24, KCTD20, EPHB6, TTC23, TSPAN14, IQSEC1, DNAJC7, NTAQ1, TRAPPC12, LRRFIP1, C1S, PACRGL, RABGAP1L, ATP5MK, C3orf18, ZSCAN20, ILF2, MBNL1, SLC68A1, NCOA7, N4BP2L1, ADARB1, MTX2, ZNF468, TRIQK, TBC1D5, ATP7A, FAM120AOS, AIDA, DHRS4L2, SLC23A1, MAP2K3, ARID3B, STOML1, CEP250, TMCC1, FANCA, MAK, NOSIP, BPHL, CERS2, SEC61A2, POLR2A, CD320, MTERF4, CD53, RREB1, ARHGEF9, FNBP1, CAPN11, COL4A3, CTC1, MFSD8, MRPL43, HDGFL3, ZFAND6, DESI1, GBA1, DNAJB14, CD44, NRN1, ATG13, NBPF8, ADCY3, ASXL1, RARA, SUOX, BSG, MAN2C1, CAPN12, ZNF615, TEX9, STAT2, RIDA, BORCS8-MEF2B, INTS3, C1QTNF6, FAM227B, MCOLN2, BCS1L, CFAP54, QTMAN, UBE2D4, ABCC5, ARHGEF1, KANTR, EZH2, MLKL, PHACTR4, IL12RB1, ZEB1, ADD3, RWDD3, RHBDD1, ENTPD5, MUC4, DNHD1, SLFN12, RWDD4, MEIG1, NID1, AFMID, POLM, AFF3, BFAR, ZNF708, DDX55, DHX30, ZNF766, UBE2Q2, POLD1, ZNF410, SPTBN4, DGKA, PDE6B, RSPH1, GOSR2, PARVB, SP140, DOCK8, ERICH1, DERL1, PDXK, DGKZ, ST6GAL1, RNF216, WDSUB1, PTK2, EIF4G1, TSC22D4, NEK3, PXN, CLMB, PABPC1L, ZNF880, TRPM2, INTS7, SMARCA2, ZBP1, ELOC, CANX, ELMO1, IKBKG, IKZF3, TPRA1, LY6E, TMEM214, AGAP4, PIK3IP1, YIF1A, MTRF1, CFAP119, ICAM3, C9orf78, TNXB, TSLIG1, PLEKHG7, RTRAF, TTI1, LRRC8D, TPGS2, AGBL2, ATP4A, NDUFB1, ARL1, DMAC2, ZNF133, NOD1, LPAR5, LCMT1, ATG7, RNF185, DTX2, ELK4, GSDMB, COPZ2, IKZF4, PFN4, GRN, UBE2D2, ERMAP, FGF11, ANKAR, DBT, IRAK4, SIGLEC6, TBCE, ASCC2, NDUFS2, SPG11, TBXAS1, UBIAD1, HDAC2, NPIPA9, HSD17B6, CNOT8, PKIB, PIGG, CAST, CACNB4, MYL12A, ZNF568, RAPGEFL1, AMOTL1, GUSB, MAP3K7CL, LRRC40, PPARA, ELOVL7, UROS, PTPRO, CDPF1, MTIF2, TFDP2, DUSP18, FRMPD2, SS18, DDX42, LRP4, TMEM217, FANCI, DPCD, ANKRD36, GATD3, ZNF721, HIVEP1, FCER1G, CRIP3, LMLN, PPIA, PKIG, WAS, TNFRSF4, GLB1, ANKRD36B, PPP6R3, NEMF, THEM4, CCNL2, ZNF266, STAT6, NUP62CL, DHRSX, CDR2, NBPF19, DPM1, GOLT1B, GALK2, LTBP1, EML2, HMSD, SLC41A2, ST7L, ERMARD, AUP1, CEBPZOS, GRIPAP1, ZBTB25, POLL, METTL3, TRAPPC2L, METTL15, SLC35E1, NME8, LGALS8, DRAM2, GPHRA, CLEC4G, HPS5, ZDHHC24, RMDN1, PHF20, CDK10, CFAP251, EIF3H

Column: media-10.xlsx-T21vsD21_CA_IFN-GeneID
Caption: exon skipping events in T21 cells (vs. D21) under basal conditions (Fig 5A, B; **Figure 5 – source data 1**)
Genes (482): DSE, MTERF4, DUSP16, EFCAB6, RBM8A, SPTBN4, MAP3K7CL, CDC42, SIMC1, CENPI, SLC68A1, ARMH1, GRN, PCNX1, TCTN1, AHSA1, ARL17B, ZNF585A, IFTAP, IL18RAP, PABIR3, ZNF615, C1orf159, NPLOC4, ATP11A, RBM23, KCNN1, SLC50A1, SCMH1, FAM194C, CPT1B, MASTL, ADHFE1, RUNX3, CDK14, IL1RAP, ZNF880, RCCD1, UPP1, CNOT2, PI4KB, STRBP, FAM227B, MRPS35, PSME2, DDX39A, TEPSIN, RWDD3, FTO, TEP1, ERCC1, WSB1, CC2D2A, UNC119, MPHOSPH6, CERS2, PLAGL1, ZNF266, TMC6, GTF2H2, PKIG, CHTF8, ERICH1, ICAM3, RAD54B, SMC4, TROAP, AFMID, SH3YL1, ERMARD, CAB39L, SLC16A11, PACRGL, UBP1, KREMEN2, ZNF841, INVS, CAPS2, NCALD, RPS6KL1, LOC102723996, TPTE2, TPGS2, ARPC2, CFAP91, ZEB1, WASHC2A, THAP6, NOD1, ACADM, DGKZ, NPL, PTPN6, ZNF736, USP54, EXO5, ANGEL1, COA1, CPNE1, MAPK6, NRF1, CD44, DCTN1, SQSTM1, GALK2, SP2, KLHL7, MINDY1, ZNF329, SLC10A3, INTS6, SLC12A8, DDX10, BRD10, INTS3, TRABD, RFFL, PGAP2, SNAP47, IQCH, IMMP1L, THEM4, PFN4, KLHDC1, RDH11, CCDC78, PALS2, TGFBR2, RUBCN, PLEKHM1, UBIAD1, LPAR5, ENTPD5, MYO5A, PFKM, PPP6R3, IFI44L, MYBL1, XRRA1, ILKAP, CCHCR1, RGS12, LTBP4, NT5C2, PRUNE1, SMCO2, EPS15, ACTMAP, DDX3X, ITGA10, RIDA, MBNL1, YARS1, TBL1XR1, HDAC10, RPLP0, PRKAR1A, ZNF133, STAU1, ARIH2, MDM4, TRMT2B, SP140, TNFAIP2, FIGNL1, KLHL28, RANGAP1, TXNL1, FGF11, NSUN5, POLD1, RAPGEF1, SLC37A3, SORBS1, SEPTIN2, SLC9A5, COMTD1, EZH2, POLL, INO80C, PSME3, UROS, OXR1, ZNF548, CEACAM21, CSPP1, MFAP3, CHIT1, MRPS25, PRICKLE1, MEIG1, DHODH, SNRPA1, TASOR2, DMAC2, SDHA, LGALS8, RAP1B, CYBC1, MAPKAPK5, TBC1D5, OPA1, AGAP4, RACGAP1, COP1, PPP2R5C, CEP57L1, PPP1R8, ACP5, C1QTNF6, CLEC4C, MIGA1, ATXN2L, GRIPAP1, ZNF468, CHD9, IKBKB, RHPN1, DCHS1, ABCD4, SYT5, MBP, DOK1, CHMP4A, SND1, ARL6IP6, KLRG1, GPR157, IMPDH1, ZNF346, BIN1, DPAGT1, FAM186B, MCOLN2, BCL2L2, DOCK8, SEPTIN7, ELMO3, EPB41L2, ALG13, PTPN2, TMEM39B, DRAM2, TARBP2, C12orf42, KCNN4, KCNC4, MATK, CDR2, ABL2, PHKG1, EIF3E, LRRC8B, C9orf78, TNRC6A, DLST, PWWP3A, KRABD5, EEF1D, ST7L, DTNB, RPS15, CRACR2B, PABPC1L, DEGS2, GATAD2A, TRPT1, ZNF561, ZMYND12, SEMA4A, ZFX, NIBAN3, CLDND1, ACAP2, ZBP1, EARS2, XIAP, RABL2A, C6orf52, TTF2, NEDD9, TYK2, ATM, BLCAP, KCTD20, WASHC5, IFNAR2, PLD3, NR1H3, PGAP3, NBPF15, CCDC183, POMT1, ZNF331, TMCC1, RGS3, RNASEH2B, CCND3, RCSD1, LARP4, CBARP, ZYX, FBL, ZNF418, TSGA10, FAM156A, TNXB, TMEM267, NPRL2, ADAM15, HNRNPR, DPM1, POLM, DUSP18, NEMF, METTL6, TCEA2, FANCA, CENPL, VMP1, LOC102724594, REXO2, ZNF283, PMM1, ECI1, EBPL, CFAP54, ATP5MK, P4HTM, VPS29, CAST, KCNAB2, CARMIL3, ELMOD3, GPALPP1, DECR1, ESCO1, KANTR, MTX2, OMA1, TATDN1, GUSB, GPHN, MOK, LRRC75B, TNFSF13, CEL, GATD1, TRIM41, CLVS1, SCAMP5, DDX42, CCZ1B, ST3GAL5, RPAIN, NME4, ADAMTS13, SH3GLB1, FAM228B, PUM2, ALKBH6, NUP62, UQCC1, SH3BP5L, PSME3IP1, SERGEF, MROH8, LGMN, NUP214, SLC25A45, MTRF1, LRRFIP1, SMIM38, LOC400499, RABGGTB, NEK3, TTLL3, EXOC2, MAX, MEF2C, PTPRF, FNBP1, N4BP2L2, TMBIM4, MSTO1, RAD9B, ZHX3, ANXA4, DNHD1, USP48, SAXO4, RAPGEFL1, TRNAU1AP, GLDC, ANAPC16, LSR, TMEM14B, ANKRD36, ZNF707, IRAK3, PSMB7, ARHGEF1, NOC4L, TSLIG1, KIF27, FLOT2, STAU2, ITPRID2, NQO2, GNG2, CERS4, SEC24B, XNDC1N, GBA1, U2AF1, SPIN1, TRPM2, BCS1L, COA8, ZNF195, PCYT1A, ZNF783, DGKA, TMEM218, DBT, RBPJ, DHRS4L2, SMTN, IRAG2, INO80E, NPIPB5, HDX, PBRM1, SV2B, SNX17, SMUG1, MRPL3, SS18, GIPC1, DECR2, SGCE, SIRT1, PSPH, SLC2A9, U2AF2, STAT2, PRKAB2, NDUFAF6, CEP85L, TMEM79, CEP192, NAGS, TRIM36, MAP2K3, ST6GAL1, ZNF711, ICOSLG, HARS2, ASAH2B, SPATA6L, HMSD, RHBDD3, NBPF26, POLB, DNAJB4, SPOP, MAP4K1, RAP1A, GTF3C3, CDPF1, DRC10, ELOVL5, SLC16A6, CUL1, FKTN, PFDN5, HIVEP1, NAAA, SMC2, ZNF528, RNF216, FAM24B

Column: media-10.xlsx-T21vsD21_CA_IFN-geneSymbol
Caption: exon skipping events in T21 cells (vs. D21) under basal conditions (Fig 5A, B; **Figure 5 – source data 1**)
Genes (477): DPAGT1, RACGAP1, DCHS1, DHRS4L2, MROH8, RPS15, CRACR2B, PABIR3, DUSP18, ELMOD3, CNOT2, PFN4, TMEM218, SS18, ZBP1, CLVS1, CHMP4A, STAU1, COP1, XRRA1, TCTN1, ZNF711, TMEM39B, TYK2, MRPS25, SP140, DDX10, HARS2, ITGA10, NCALD, CFAP91, ACADM, ANGEL1, CARMIL3, CCND3, ARL17B, PPP1R8, GPHN, PCNX1, KLHDC1, ENTPD5, CEP57L1, SDHA, SEC24B, ZHX3, HDAC10, NOD1, MOK, GATD1, CEL, BIN1, SPATA6L, IFI44L, ZNF615, IRAK3, SLC68A1, NME4, MAP3K7CL, NQO2, EZH2, POLL, PGAP3, CUL1, ZNF195, ZNF841, SH3GLB1, NPLOC4, MTERF4, P4HTM, LPAR5, CDC42, DRC10, ELOVL5, FGF11, SP2, RAP1B, NEK3, FAM227B, EXO5, DUSP16, CHD9, ICOSLG, GRN, FANCA, IFNAR2, SMTN, PTPN2, ILKAP, NBPF15, CEP85L, REXO2, NPRL2, NBPF26, TMEM14B, SLC25A45, TMC6, CAB39L, NEDD9, TEP1, KANTR, SEMA4A, ASAH2B, GNG2, ELMO3, AHSA1, MATK, IMMP1L, ARIH2, TNXB, ST6GAL1, TRMT2B, DNAJB4, HNRNPR, PSPH, OXR1, INVS, DDX3X, NOC4L, FNBP1, KLRG1, ARHGEF1, CDK14, PGAP2, IL1RAP, MASTL, LOC102724594, DGKA, NUP214, IKBKB, PPP2R5C, ACP5, POLB, PRKAR1A, VMP1, DMAC2, DSE, ZEB1, UROS, ZMYND12, C1QTNF6, WASHC2A, LRRC75B, ZNF468, POLD1, NPL, SCAMP5, ARPC2, UNC119, TTF2, SMUG1, ZNF561, RGS12, EEF1D, STAT2, RBM8A, SV2B, SPOP, DDX42, ALKBH6, SGCE, SORBS1, INTS3, MEF2C, RAP1A, KCNC4, CDPF1, CCDC78, FTO, LGMN, DOK1, ZFX, TCEA2, TRIM41, TBC1D5, SH3YL1, WASHC5, MFAP3, DECR1, ANKRD36, MAPK6, METTL6, DECR2, THAP6, SCMH1, GBA1, KCNAB2, TPGS2, PABPC1L, ACTMAP, UBP1, SERGEF, MBP, SYT5, CCZ1B, CSPP1, IQCH, USP48, PSME3, UBIAD1, AGAP4, WSB1, FAM156A, N4BP2L2, OPA1, ARL6IP6, IMPDH1, RPS6KL1, CDR2, MIGA1, MRPL3, FAM24B, RHPN1, NRF1, LTBP4, ZNF283, CAST, KREMEN2, BRD10, ZYX, BCL2L2, FBL, TPTE2, DOCK8, ATP5MK, LSR, CERS4, CHIT1, PKIG, EXOC2, KCNN1, ECI1, RABGGTB, GIPC1, LGALS8, USP54, EPB41L2, TMEM79, FLOT2, RAPGEF1, U2AF1, PLEKHM1, ATM, OMA1, ESCO1, ACAP2, STAU2, GPR157, DLST, SND1, PPP6R3, EARS2, LRRC8B, CBARP, PACRGL, INTS6, UQCC1, SNAP47, CHTF8, MAX, PRICKLE1, PLAGL1, SNRPA1, NIBAN3, TRPT1, SMCO2, IL18RAP, RABL2A, C1orf159, GUSB, MAP2K3, FIGNL1, NDUFAF6, AFMID, SH3BP5L, GALK2, TMCC1, RBPJ, DNHD1, ZNF346, MEIG1, TMBIM4, ATP11A, TARBP2, RDH11, RUBCN, PLD3, FAM194C, NPIPB5, PBRM1, EFCAB6, ERCC1, KLHL7, ZNF880, PFDN5, ST7L, ANAPC16, DTNB, SMC2, ALG13, RAD9B, RCSD1, ZNF133, EIF3E, ABL2, KRABD5, SPIN1, SLC2A9, CEP192, CC2D2A, CPT1B, RUNX3, INO80E, MTRF1, LRRFIP1, MTX2, GTF3C3, PRUNE1, ZNF528, RANGAP1, PSME2, RNASEH2B, CPNE1, GPALPP1, ABCD4, CFAP54, INO80C, STRBP, SMIM38, EPS15, ZNF266, PUM2, U2AF2, GATAD2A, POLM, GLDC, SIRT1, DGKZ, MINDY1, DRAM2, MSTO1, MRPS35, SLC50A1, BCS1L, SLC12A8, FKTN, MYBL1, TXNL1, RPAIN, PSMB7, C9orf78, CENPI, KCNN4, POMT1, SQSTM1, RIDA, MDM4, TRIM36, HDX, RHBDD3, ATXN2L, DPM1, PMM1, LARP4, GTF2H2, ZNF418, DEGS2, DDX39A, NEMF, IRAG2, RCCD1, FAM228B, RAPGEFL1, PTPRF, RNF216, TATDN1, ADHFE1, C12orf42, TNFAIP2, HIVEP1, SAXO4, MBNL1, NUP62, RPLP0, SMC4, TBL1XR1, NT5C2, MPHOSPH6, XIAP, DCTN1, CAPS2, SPTBN4, TNFSF13, NR1H3, SIMC1, HMSD, ARMCX5-GPRASP2, ZNF585A, ZNF329, CD44, ERMARD, MCOLN2, CEACAM21, ZNF736, PRKAB2, RFFL, COA8, ERICH1, SLC16A6, MATR3, CERS2, YARS1, THEM4, GRIPAP1, SLC37A3, ST3GAL5, PFKM, TNRC6A, C6orf52, SNX17, RAD54B, MAP4K1, PHKG1, KCTD20, TMEM267, SLC10A3, TRNAU1AP, SLC16A11, COA1, PSME3IP1, ITPRID2, EBPL, TRABD, RWDD3, PCYT1A, RBM23, TROAP, ZNF331, IFTAP, TASOR2, BLCAP, TGFBR2, ADAMTS13, KIF27, NAGS, MAPKAPK5, MYO5A, UPP1, CYBC1, PI4KB, NSUN5, TRPM2, ARMH1, TEPSIN, TSLIG1, DHODH, RGS3, PTPN6, ZNF707, ZNF548, TSGA10, CCHCR1, VPS29, CLDND1, ZNF783, ICAM3, CCDC183, COMTD1, CLEC4C, TTLL3, ANXA4, DBT, KLHL28, ADAM15, NAAA, SLC9A5, CENPL, FAM186B

Column: media-10.xlsx-D21_IFNvsCtrl-GeneID
Caption: exon skipping events in T21 cells (vs. D21) under basal conditions (Fig 5A, B; **Figure 5 – source data 1**)
Genes (210): KEL, TCTN1, DECR2, GTF2H1, TTC23, MAGI1, COL19A1, PPP1R12B, CCZ1, ZNF136, MS4A15, TENM3, AGAP4, CNOT2, CCM2, BBS9, LYRM9, CATSPER2, ANKRD65, CEP63, WARS1, GARNL3, SMN1, CD72, HNRNPH1, ST6GAL1, EWSR1, DECR1, RPS6KA3, KRABD4, DPP8, UBL7, ATPAF2, RAD52, CCDC90B, PEX2, UNC5CL, FKBP7, STX16, NFE2L2, SIRT2, PHACTR4, NT5C2, TAF6, MEIG1, GALK2, IL18BP, MARCHF7, NPIPB5, TEX264, ENOX2, ZNF292, MDM2, CS, AFF3, SIRT1, IRAK4, ALDH8A1, RFESD, C8orf89, ZNF346, NPRL2, CACNB1, TBC1D5, ATF7IP2, STARD3NL, TSC22D2, NIPSNAP3B, RANBP3, RBM23, ELK4, MCEE, MEF2C, PRSS16, SPIDR, NSRP1, RNF121, RDH11, SLC16A14, ZNF28, NUP214, ZNG1C, MYL6, FKRP, WASF1, RPS19, SERGEF, SCRN3, PARD3, ZNF226, ATP5MJ, SLC25A19, DPH7, ICAM2, SPAG6, VPS29, DNAH1, TSNARE1, LIPT1, CDKN3, PLAGL1, NFATC3, PHYHD1, KIAA1191, TROAP, ANKRD46, SRSF4, TRPT1, UTP4, MAP3K7CL, MRNIP, GPRASP3, RREB1, DTX2, FAM151B, IMMP1L, GCSAM, POLR3H, OGFOD3, PCSK4, RPL41, FBXL5, FANCI, CCNL1, MROH8, KANTR, DMKN, CCDC150, PTTG1IP, ZNF185, SELENOI, TBC1D32, ACADVL, TINF2, RWDD1, DSE, GPATCH2, CLEC17A, KLHDC4, ARPC4-TTLL3, PDE6B, UBIAD1, OXA1L, RBM41, ZNF195, IGSF3, CORO7, EIF3E, TAOK3, ZNF17, EEF1D, MTHFSD, ZEB1, SPATS2, MARCHF2, CR1, TIMMDC1, SV2B, HYCC2, ZBTB1, SEC61A2, ARPC2, GPR160, ACAD8, PGAP2, GIGYF2, STIMATE-MUSTN1, PLD3, CTSC, IFI27, FER, CEP57L1, EFCAB13, SLC25A12, ITGA10, TPK1, MICOS10, PDXK, WBP1, ZCCHC7, ASH1L, EZH2, AHI1, CIB2, TTC13, MTMR2, STK33, SMARCA2, NPIPA8, RAP1A, HDHD5, EXO5, TLE4, ICAM5, PCNP, FLYWCH1, KCTD21, ABHD17B, C1orf159, ABCA5, CDKL3, CBS, TOX2, NR4A2, ZNF254, BTNL9, UGGT2, TDP1, ZNF214, SEC22A
